Paper: PMC4484807 (part 1 of 3)
Source: Rummagene, which extracts columns of genes from supplementary tables. Genes are given as human symbols even where the study used another organism, and not in the table's order.

Column: pone.0131459.s008.xlsx-DE_genes-gene_id
Caption: primary immunodeficiency, T cell receptor signaling, natural killer cell mediated cytotoxicity and TGF-beta signaling (**S8 Table**)  List of differentially expressed genes found for the M. haemolytica vs control comparison and enriched GO terms from the DAVID analyses.Tabs are identified according to the type of DAVID analysis performed.(XLSX)  Click here for additional data file
Genes (2007): GZMH, TAB1, KCTD20, COL8A1, TMEM106C, NAMPT, TSLIG3A, ATP8B1, RCN2, IL4, NDUFB10, L3MBTL1, SNAI1, CCR10, SLC2A10, SEMA3G, GZMM, MRTO4, VIM, ADK, STT3B, MRGPRF, ADGRD1, POLM, ALDH18A1, APBB1IP, DKK3, MDH2, PRSS23, PECAM1, TMC4, TUFT1, CP, MORC3, SLC1A5, KLRB1, PVALB, TMT1A, RPN2, MMP13, DPEP2, MBOAT7, CALU, KIRREL3, IGSF10, ADA, JAG2, FAM167B, TSC22D3, TMEM86B, TRIL, CCT6A, CXCR3, PHB1, F2RL1, SELE, ERGIC1, CAV1, COL6A1, CLEC3B, TSPAN14, SSBP2, ITGBL1, STAM, SRXN1, GIMAP1, CTHRC1, ATP6V0A4, SLC7A8, METRNL, PDE1B, BCL2L15, LMNB2, SLC27A2, PTAFR, QPRT, LRP1, SRM, RMI2, ADAMTS5, WDR17, NDST1, RBMX2, ORC1, SLAMF8, ROCK2, CD69, ERP27, SUB1, RASL12, EIF2S2, MTM1, PADI4, PTPRB, CPT1B, PPIB, WDR77, ABR, IFI16, PRRX1, GCG, IL1B, ADM, FGD5, SDC1, IDO1, SYT17, FLVCR2, KCNMA1, ENHO, CBLN3, TSPAN6, EPN3, KLRF1, TRIM21, GOLGA2, TMEM190, CSF3R, KLHDC2, TRAM2, HCRTR1, ZCCHC3, DBP, RAB8B, CCPG1, UBE2O, SLC12A8, CAVIN3, SRP72, EMB, EPDR1, PREB, HERPUD1, GGT1, DCN, PCDHGA2, P2RX5, OSMR, GFI1, TCF4, MTFMT, ACKR5, S1PR5, MCAM, SAP25, WNT10A, AP2S1, ABCA6, RASD2, SPCS2, VWF, PARM1, PARVB, ZNF385B, AHNAK2, EXOC3L2, RSPO1, LETM1, CHN2, TFDP2, SIL1, SLC16A12, CDH26, ERAP2, ITGA6, NID1, CMPK2, TRAT1, SLC1A4, MESD, FOXS1, PLXDC2, RGS5, RND2, ANXA4, PSPH, RGS13, IDO2, AMPD3, MAN1A2, DPAGT1, ERP29, DDR2, KIAA0232, FAM181B, COL1A1, MORC4, KDR, GOLM1, MAP10, TBX2, EDN1, PRG3, FKTN, SEC61B, FABP7, PRSS50, MAP1B, TRIB2, ICAM5, PDIA5, REEP1, EEPD1, TRIM34, STIP1, LTF, STX7, CASZ1, TDG, EBAG9, MAP1A, TIE1, RFTN1, RGMB, MYBPH, DYNLT1, TMEM131, SLC66A3, DACT1, RNF8, IFIT2, UPB1, APOA1, TRAPPC3, ATP10D, HACD4, LY86, RETREG1, UNC5C, EXOC3L1, RET, WIF1, SYNDIG1L, CHI3L1, ALPK3, EMILIN1, NAGLU, KCNJ8, UBFD1, KATNAL1, IFIT1, VMP1, SETMAR, CEMIP2, ATP2B4, LHFPL6, ELOVL6, DHFR, MUC13, MPO, CHURC1, SLC25A15, CFH, EFHB, LAP3, ZBP1, SEC23B, TREM1, SLC25A24, POLQ, CD86, SLC30A5, HSPH1, FKBP5, ITPRIPL1, SLC35B1, TGFBI, MECOM, SIGLEC1, ERO1A, CLDN4, VEGFA, FAT1, HCAR2, HSD17B14, EOMES, TMED7, ARHGAP22, GEM, MYLK, CALD1, CHID1, GBP7, DIS3L, LAPTM4B, GATM, UQCRB, GNPNAT1, RASIP1, IFNG, FN1, TMEM63C, PDIA4, SLIT2, EPHX1, PCDH17, SDSL, DHRS11, CIST1, MEFV, PITPNM2, SOCS6, BCL2L14, RNF144A, BACH1, STAMBPL1, LAMA4, CCR4, GOLT1B, ASNS, TNXB, SSR4, TNS2, MASP1, CLEC11A, ASAP2, FCER1A, SLC31A1, TIMD4, PDIA6, P2RY10, ERGIC2, GLCCI1, LIPA, HHEX, DLG5, IFI27L2, OSTN, SIRAL2, ALG5, TMEM214, GPR37, PNO1, DDIT4, CPXM1, FBXO31, PPP2R5C, EGFL7, SOSTDC1, ZC3H12D, VCPIP1, CAMKK2, TSR1, IL36RN, TMEM156, EMCN, CYP51A1, AACS, PDGFRB, FKBP10, DDOST, HSPE1, GOLGA3, RIOK1, CPE, TSPAN12, HP, CAVIN1, SEMA3C, ARPC5L, DMP1, HSD3B7, LY6E, SERTAD4, RALGPS2, DHX58, MAL, RDX, ITGAL, PAPSS1, BDKRB1, HERC6, PYCR1, SP100, ADGRF5, TARS1, FCRL3, AURKAIP1, CASP4, THAP5, NCALD, SHE, GLIPR2, TMEM150C, FOCAD, COL16A1, MEOX1, SAR1B, COMMD8, SPNS2, MTUS1, ECM1, PAQR6, SOCS3, SELP, CPT1C, BICRAL, RAB3D, HBS1L, B3GNT2, MARCO, IFITM10, CD4, ITGA9, PODXL, LRP11, RIPOR3, SEC63, RAB35, TREM2, H2AZ2, STAC, BATF3, PLP2, OLFML2B, IL18R1, EDEM3, ENTPD7, KLRG1, RHBDF2, CD3G, HSPA5, ISG20, GNLY, LCK, CTSG, BAK1, CLDN3, CLEC5A, SLCO2A1, PITPNC1, SURF4, FIBIN, ARRDC2, PLXND1, STAG3, LOX, ACAT1, IFI6, CASP3, TKTL1, MOV10, CIT, CDK1, AARS1, POLR1A, STOM, LYSMD3, FCAR, HIGD1B, BCAT1, SFXN2, SELENOI, GALNT15, COL1A2, SLC36A4, COL5A2, CCL24, ICAM3, ZNF683, FNDC3B, FOSL2, ST6GALNAC6, VARS1, AFAP1L1, ELL3, PNPLA4, TCN2, COL6A3, SKAP1, FHOD1, UACA, CEMIP, DOCK6, HMGN1, CHAC1, H2BC14, CIRBP, GMPPA, NTRK3, TEC, CCL20, COL6A6, LIMD2, SLC37A1, CALR, KLRC1, AZU1, DPCD, PIP4K2A, FNDC1, GALNT3, F13A1, IL17D, MYBL1, ADAMTS9, EPAS1, AMDHD1, TPSAB1, COL12A1, UBASH3A, MMP19, BCL6B, RAPGEF4, POLD4, IMPDH1, WFS1, XPOT, RBL2, PAPLN, LMAN1, TERT, UBD, GNE, SOX7, NMUR1, BATF2, PPP1R3B, COL3A1, NFKBIA, CNPY2, RETN, CCNYL1, PFAS, DHRS1, ALG14, SEMA6B, ABRAXAS1, POU3F1, EPHB4, THBS1, DGAT2, SDS, GALM, ARHGEF28, SCUBE3, MATK, FGD3, HLA-DMA, GOLM2, COMMD4, CDC25A, CD180, RASAL1, TRAF5, REEP5, TARM1, PTPRH, CCDC47, RHOBTB2, ST3GAL2, CADM4, HTRA1, ACO2, ADGRL4, VSIG10, CRISPLD2, HSPB2, GGCX, TNFRSF4, SUGP2, RASGRF2, HSPA13, NFATC4, PI16, NECAB3, JMY, STEAP2, SLC39A5, CD3E, UCK2, TCN1, TBXAS1, FCN2, GPT2, DIRAS2, ENG, CALCOCO2, NOS3, OXER1, TAGLN, CD101, MOB1B, FCGRT, CCL14, ENTPD4, FABP3, DCLRE1A, ABCA9, GASK1B, DPEP3, ST6GALNAC4, KCND1, CD3D, NHERF2, CCL3, TTLL1, FERMT2, PAIP2, PPP1R18, GRB10, TNFAIP8, SLC68A1, BCL7A, TOMM40, ENO3, ANXA6, TJP2, NMUR2, SHC1, HOPX, SUOX, DNAJC25, EIF5A, SPCS1, PRDM1, UPP1, TMEM229B, ELFN2, LRRC8B, CALML5, RPS6KB1, MILR1, ASIC3, RAVER1, MIIP, KCNMB3, IL1RN, EVL, RAB29, HERC5, CCDC138, PROCR, ELF3, CKAP4, GNL3, MEF2B, ADAMTS1, EIF5B, RAB1A, NUSAP1, SH3PXD2B, TMEM176B, TMED9, FCRLA, CDC42EP5, ECE2, P2RX7, MMRN2, NGLY1, CCND3, SCN4B, LRRK2, DGKZ, LYNX1, HSP90B1, TMEM40, IDE, SELENOK, CACYBP, CDADC1, EIF4G1, PTPRM, CNTNAP1, EPSTI1, GNG5, CXCL13, SELENOM, ITGA8, C1R, FBN1, CYP1B1, FGF23, CHDH, ABCE1, TMTC1, TSHZ2, FCRL1, CISH, HDLBP, CTSK, HTRA3, ATP4B, FPGT, IGSF11, PTGFRN, CD37, XAF1, RSAD2, SNTB1, MRC2, PROC, CCL21, GPIHBP1, LAT, NT5C2, ZSCAN26, COQ8B, PSD2, USP12, RAB3IL1, LAMA5, CTSW, RGS3, STAT1, FAS, SYNGR2, PRRC1, TBC1D24, EYA3, CXCR2, RABAC1, COL21A1, TKT, LBP, SUSD4, F2R, SLC3A2, CADPS2, EPHB3, RGS10, CALHM6, E2F7, HSPB1, FBXL3, HPGD, TMEM44, SLC8B1, C7, VSTM2L, SCRN3, RCN3, EHD2, MTF2, BLCAP, DAD1, BFAR, THEMIS, FJX1, OLFM4, MYH10, MMP9, PLOD3, MAP7D1, NOLC1, CXCL10, ULBP3, CYYR1, HSPG2, NBL1, GPR34, MALL, ERP44, PTPN21, EED, PTMS, SNX30, EPOR, HEYL, COA7, ABI3, WWTR1, DOC2B, CCL16, EHD3, PIK3R5, APP, CLEC14A, GPR153, HOXB2, SIGLEC10, ADAMTS15, SPG21, RELN, HMGB3, RASAL3, BRWD1, FBLN1, NAT14, SPATA20, SCHIP1, TP53BP2, FAM110D, RUNX1, POLL, FHL3, TM9SF2, PUS10, MYO6, NPM3, PM20D2, CALR3, MS4A7, GCSAM, ADAMTS2, CACNB3, PTGER4, KCNN4, SLCO4A1, PAX9, PIGK, TOM1, GIMAP7, TCEA1, LRRC8A, TUBB2A, PDGFRA, SLAMF7, GPR75, GPR174, STAT2, USHBP1, UAP1, TMEM97, PHF11, IRAK1, PARP12, GOT1L1, ARHGEF15, SUSD3, PF4, ALS2, CST3, NR2F2, RNF114, UTP4, DNASE1L3, SLC7A6, VEGFB, MDH1, SORBS2, C1QBP, MXRA5, MPZL1, MAGIX, BCAM, TRANK1, AXIN2, SLC22A3, DNAJC3, SSC4D, IL23R, SPON1, GINS1, PSTPIP1, LAMC1, HEG1, TIMP2, MED12L, TNFRSF11B, LEF1, USP40, DDX18, TGFB1I1, DLAT, CLIC4, POLE3, WLS, MMP15, NUAK2, GJA1, CXCR6, PTN, CDH10, SLCO3A1, SLC7A5, FAH, SWAP70, LEKR1, FGL2, SHROOM4, IL2RA, POGLUT2, BAG2, VRK3, HSPA6, WIPI1, PDPN, XDH, IFIH1, TPST2, PCDH1, SRP14, EPB42, IGF2R, LRRK1, CBR3, COL22A1, DCK, ATP2A2, TPBG, CCT5, DTNBP1, SEC61A1, ANKMY1, IRF7, SLC29A2, DPM3, ZBTB43, APOLD1, ECSCR, COL4A2, ST8SIA5, NDC1, ROBO4, ARFIP2, FKBP4, EHD4, SOD2, HEBP2, USP6NL, NDUFAF2, SFRP2, PROS1, SAR1A, NUCB2, ITGA11, AFF2, PALLD, NOL3, CACHD1, SFRP1, MRPL15, MANSC1, C3, NFXL1, TFPI, DPT, UCHL3, CDK8, MMP3, EMP3, LMAN2, PMP22, PARP1, TMCO1, NPL, EFEMP1, BCL3, ARFGAP3, SLC27A1, CGN, RGS9, FSTL1, MAP4K1, UBA7, PTPRG, RELB, CXCL14, BMP1, SLIT3, GALE, SERPINH1, RAB26, IL33, TIFA, ENTPD1, CRELD2, DNAH7, GIMAP8, RBFOX2, MAOA, FASLG, IER2, IL1R1, MEST, HSPD1, BCL2A1, INPP5B, CLEC4F, PDXK, ABCB1, DEPDC1, TXN, PLPP3, RBM38, GALNT16, CNN1, IL16, ARL1, DDI2, THBD, SLC25A30, B3GNT7, LUZP1, AMN1, CARS1, MAPK6, TM4SF18, EIF2AK3, GTF2B, MFAP4, COL18A1, PLAC8, ADORA2A, IL1RAP, NTN1, CCDC50, HMCN2, S100A1, OSTC, SLC41A1, DKK1, RAB37, SPP1, TJP1, LOXL2, FKBP9, DEK, DEXI, CCL22, EMP2, TMEM131L, HSD11B2, SULT1C4, NR5A2, MOK, TESPA1, PGLYRP2, IL6R, MAGEH1, PLOD1, TMEM37, IRAG2, EEIG1, RASGRP1, GBP4, PDE3B, TMED2, IGFBP4, TXNDC17, CENPV, OSBPL5, ZNF572, DAPP1, APOE, CCNI, KREMEN1, USP54, OAT, PTGER3, ZFP36L2, AEBP1, KCNN1, STON1, GADD45A, PDIA3, SCD, SLC27A3, NCOA7, PAX6, EEF1A2, RBM44, SLX4, RASSF8, NCF2, SALL2, KLRK1, GMPPB, MFAP5, S100A12, TRAM1, SFXN1, DSTN, CDR2, RNF44, STAT4, CHPF, PGM3, COL11A2, SPI1, RASA4, SAG, AOC3, AQP1, PLVAP, MORF4L2, PCOLCE2, RPRD1B, RBM47, RRM2, CLEC9A, NARS1, LDHA, DUSP26, PCDH7, EFHD1, CRCP, SLC6A7, ZBTB32, TFRC, NAPSA, EIF4EBP2, FASTKD1, LMO7, IRF9, ADAM19, GP5, ARHGAP31, BPNT2, SEPHS2, PDE7B, PDE3A, ATP8B4, H1-3, CFB, JCHAIN, CFAP74, CD163, MTDH, STARD13, F11R, CD34, CD1E, OGFRL1, ACO1, ANPEP, LYPLAL1, TSPAN13, PTK2, NEO1, RBBP8, ZBTB24, SELENON, FLRT2, LIMD1, SDHAF2, NUP43, FMNL2, PSMD10, HES2, SEC24D, DOCK1, TOX, ARMC12, ARHGAP17, ANGPTL2, HLA-DOB, FAM124B, TACC2, SCN1B, SLC39A7, TM4SF20, RGS1, ITGAE, CLSTN3, ATOX1, EGLN2, TMEM150B, DNM3, SANBR, TPM2, DSEL, SLC29A1, PALM3, ZFPM1, TMED3, TRNAU1AP, APCDD1, DNAJB11, SEL1L, INVS, MRAP2, IFNAR1, ULK1, HSPB6, A2M, PKP4, SEC11C, MANF, EPS8, YARS1, CLCN1, ANXA2, SMTNL2, DENND5B, GPX3, BTG2, MAPK13, ACSS1, MRM2, BCL6, TLE1, HSD17B4, LAMP3, WARS1, LYVE1, FBLN2, ERN1, MLEC, POSTN, HGSNAT, TMEM132E, BST1, SAMD3, FNDC3A, SNAPC1, RALBP1, FAM3C, FBLIM1, SMAGP, UBE2J1, ATP7B, CLDN5, PARP14, GAB2, BRCA2, UFM1, PTER, PPID, IGF2, ISG15, NUDT13, SLC13A5, ATP1A1, CCNE1, S100A11, MRTFB, DNAJB1, FAM76B, CYP3A4, GNG11, TLR3, CYP27A1, SEMA3F, RUBCN, SLC25A26, FAP, GRAMD1A, ADGRL2, GZMA, CD164, IRAK1BP1, SELENOS, ACACA, PLS3, EMC9, IL2RB, NEDD9, VCL, PKHD1L1, SORL1, TMEM45A, SLC6A6, CRLF1, TNFRSF8, PHGDH, GPC1, S1PR3, ID2, DENND1C, PTGDR, F2, STEAP4, SFXN3, LGMN, ATN1, SLC17A9, FGL1, SHMT2, SIRPA, PRTN3, ZNF613, FAM171A1, TRIB1, TNFRSF13B, ARHGAP39, GP2, MYBBP1A, SLC16A7, ISM1, MCM10, ALPL, BCAP31, SSR1, EPRS1, OLFML3, DST, MCRIP2, CGAS, GPD1, TLR10, SVEP1, GLB1, CTSL, BMPR1B, GPR160, MZB1, KCNN3, CST7, CD8A, VKORC1, GPR132, CDC6, PTPRS, EPHX4, ATF6, SESN1, TXNDC11, TRPM2, CYGB, CXCL6, DNAJC6, SLC16A6, SH3GLB2, LEMD2, SERP1, GATA3, PDK1, MOGS, GIMAP6, TRAFD1, PLIN4, FOXG1, GJC1, UBE2S, MTA3, ESPNL, C2CD4B, TBC1D15, DLL4, FUT7, KLRD1, CCBE1, GCLC, CXCL9, GPX4, LNP1, IFIT5, RPRD1A, BASP1, TMEM119, SIT1, CTPS1, YIPF5, MAN1A1, LTA, GREM1, ZNF713, SPOCK2, PAMR1, TMEM176A, CCDC80, FYB1, RAB4A, ANGPTL4, ALOX5AP, SCUBE2, MFGE8, HRH4, SERPINF1, CEP83, RAB27A, KRTCAP3, ALG3, PERP, MXD3, IFI44, AKAP13, SNED1, PTCH2, MBNL2, COCH, ATP2A3, LPXN, RTP4, BBC3, RIGI, NFE2, CD244, FKBP14, ADAMTS4, ATP8B2, PLCB1, CCDC134, XBP1, ELL2, SLC6A17, SCG2, WFDC1, HCFC2, CYP20A1, EGR1, MX2, KIR2DS1, IRF4, COLEC12, MGAM, CALCRL, TIMP1, IFIT3, LRG1, PDCD1LG2, FADS2, KCTD11, GPNMB, APOO, BEND6, ITPRIPL2, TNFAIP1, KLHL31, TEAD4, GABARAPL1, TBL2, VWA1, ELANE, EMILIN2, PARP16, DOK1, HDAC8, PLAT, VPREB3, GPX8, NFAM1, TPRKB, RPP25, ACKR1, RRP9, CSPG4, TM4SF1, BPHL, MYOC, SLC6A4, RAB6B, SPCS3, EDEM2, ZFAND2A, CTNND1, CLDN11, PLPBP, ASL, FBXL7, PRSS35, NES, NFE2L3, SLC35G2, FCSK, POLE2, ARMCX3, CSTB, KRTCAP2, BMX, GRAP, TMEM33, LMO1, S100A9, PODN, SRSF12, PNP, KLHL5, HPCAL4, STRA6, RGS11, PLEKHF2, SERPINE2, CDCA7, KMO, ARSG, ZNFX1, MX1, SEC61G, TREML2, ZNF502, SH2D1A, ETV1, CDC25C, SLC39A14, STX1A, PEX10, UHRF2, LMO2, SNX20, OAS2, SNCA, PHLDB2, PGRMC2, CPEB3, CREB5, UPK1A, MBD4, KLK10, GLO1, CDH13, RIN1, ADI1, SLC19A3, CRTAP, APOBEC3B, MARCKSL1, TMEM109, APLNR, DPYSL3, KLF11, KIR3DL2, UQCRQ, HAUS4, PI3, CXCL8, EMG1, NCR1, FZD6, NPR1, CSGALNACT2, ANKRD13A, AICDA, ITK, EFEMP2, SPTY2D1, NLRC5, TUBB3, PVRIG, RASGRP4, DUSP5, TSPAN33, ACTG2, STAB2, TOR2A, STT3A, RBP4, ABHD17C, S100A16, GFPT2, PLBD1, SEC31A, PSMB5, PRDX4, CASP9, DCAF11, GNAO1, P4HA2, ARSK, GOLGB1, ASS1, LYAR, COL15A1, USP25, GORASP2, CLDN15, CTH, TMEM167A, ERG, OMG, ZNF521, BPNT1, TINAGL1, ENAH, ITGA1, ADRB3, GFPT1, NOC4L, NID2, DTX3, AXL, COL13A1, HLA-DMB, BTD, COL7A1, GDA, CD226, RCN1, HELQ, SERPINA5, ATP13A3, TKTL2, PRKCH, TAF1A, ADORA3, AP3B2, MBD2, SEMA4A, UGGT1, SLN, TNFRSF17, PTPN4, DAB2IP, SERPINB8, XPC, BACE2, VCAM1, TNF, CCDC117, SLC16A1, LGALS8, THBS3, GGH, GBP5, RAB30, MAP3K8, COL17A1, MT1A, SLC12A9, TBX21, MTPN, FKBP11, MRPS11, KLK12, IL1R2, DERL3, SARAF, ADAMTS12, AQP9, ADAM15, ID3, CANX, CD6, CD83, ST7, PSMF1, WDR76, COL5A3, CYCS, GZMK, ADGRA2, SORT1, PPIC, MDFI, ANKUB1, NCKAP1, TF, SAP30, HYAL2, NOP10, CD177, PM20D1, NIBAN2, ACHE, PKIA, SLC12A4, CCL5, SEC24A, BFSP2, SMAD1, SND1, FAR2, LPP, SOCS1, PAPSS2, DENND6B, CSAD, DYNC2I1, LMTK2, AKAP1, PDLIM1, FKBP2, SPTBN1, FCGR3A, ARHGAP29, INPPL1, MGAT3, PAM, FMNL3, GJA4, LAMB2, TMTC2, ANKRD28, FCRL6, PVR, TMEM158, LAX1, PML, ADCY6, NKG7, SRPX, RAB27B, GUCY1B1, ADAM12, ZBTB16, AMIGO3, ACTA2, FLNC, ARMCX1, S1PR2, AIF1, NEIL1, ERLEC1, PRAM1, ELN, ADGRE1, CDH11, TMEM236, ADGRE3, PTPRD, BCL11A, GK5, S100A2, PHF6, ZNF70, PLIN1, CREM, SLFN11, RBM43, ACOD1, PRF1, ITGA5, TDRD1, C1QTNF6, COX7A2, ITGB1, SNN, TXNDC5, TBCC, MTHFD1L, CCN2, AK1, IL6, SLC6A15, EGR3, CD2, MBOAT2, CRIP2, IL18RAP, ENTPD2, ZNF423, TEK, TMEM88, HECA, P4HB, AK2, SEC13, P3H1, PAX5, LHX6, DDAH1, TNFRSF10A, SELPLG, MT3, QTMAN, APBB1, SLAMF6, HAX1, BTG1, SMTN, CD7, SLC30A3, IKBKB, IFI27, CTPS2, BGN, SEMA3A, MEGF10, SLC15A1, ABTB2, ZNRF1, DESI1, GNA15, NANS, GUSB, CCL17, FADS1, ARID3A, RNF19A, LMNA, JAM3, APOL3, NRN1, HPDL, SLC9A9, FFAR2, CDH5, SDC4, ANXA11, MSH3, CCNG2, ZNF705A, TMEM147, CARD10, SSR3, ZW10, STMN1, TFPI2, H1-2, OLFML2A, B3GLCT, HK2, VCAN, SEC22B, BMPER, HM13, GRB7, CISD1, SNX10, NEFL, PLAC9, PTX3, SFRP4, FILIP1, LRRC59, FKBP7, HSPA1A, TDRD7, ASPHD2, MMP2, ZKSCAN7, SCML4, TMEM39A, NET1, INPP4B, LUM, TUBG1, DCAF12, PARP9, FICD, GALNT18, PDE1C, NCLN, BHLHE41, PGLYRP1, TM9SF3, LONRF1, NOVA2, NEURL1B, CCL4, SPARC, TLR6, OLR1, TSC1, TWSG1, CLEC4E, RANBP1, HYOU1, IL12RB2, LINGO1, TGM3, ARHGAP5, TADA3, FBXO7, PLEKHH3, ADCK1, C1QTNF5, HSPA9, ANGPT1, PCDH12, LTB, FBP2, TAP2, MYO7A, RBCK1, COL6A2, PRKCZ, SLC16A10, COL4A1, FAM162B, SRP68, IL7R, ACE2, ATG4A, MMP14, COL5A1, AQP3, NRP1, CCR5, OASL, FST, IL13RA1, HES4, FLT3, SOWAHB, ATP2B2, KLHL6, C1QTNF1, BSG, ETFDH, L3MBTL3, CRTAM, MAN1B1, RAPGEF5, BET1, CD22, OSCAR, USP18, SCIN, ASCL2, MRPL24, NUS1, ADAR, EDNRA, CD1A, RAB4B, LAMB1, OIT3, ITGB3, PLOD2, ACVR1B, FZD10, CD276, HS6ST2, REXO2, UBE2D4, SGTB, LIME1, LY75, S100A8, MFSD2A, FLT4, ACVRL1, RRAS2, LY6D, MSX1, ISOC1, MS4A1, DCBLD1, SLC35C1, ESAM, CD52, SRPRA, SHC2, TMSB4X, PABPC4, TIPARP, CERCAM, ABCC9, CPNE9, CLU, MTMR9, IGFBP6, IRF1, CTSB, QPCT, CCR7, NLRC3, CCND2, LAMB3, PDE4DIP, SPON2, GABRD, DES, BOLA3, OAS1, ABCA10, DERL1, FAM76A, SGK2, TULP3, ANKRD50, CD109, HCLS1, TENT5C, DOP1B, CAPG, DNAJB4, NOMO2, GOLGA4, SLPI, EGR2, CLGN, RAI14, SLC30A7, ABHD11, KDELR1, SLC7A6OS, PEX11A, FAM170B, CPA5, PA2G4, GSDMA, ICOS, SLC25A20, VNN2, RAB40B, DNA2, POLH, EML5, MAGEF1, FCAMR, KDELR2, CHP2, BATF, RPL22L1, NOS2, MADCAM1, BMP6, DNAJB9, RRM2B, VLDLR, ADGRG5, ADAM28, CFL2, TDRD9, CDK10, CLPB, CMTR1, CNR2, RPN1, TMEM208, INPP5D, TSPAN9, ITGA7, SOX18, CSPG5, MICAL1, NHSL2, IGFBP7, PACC1, PPP2R5A, PRND, HES6, FMOD, KIF15, CREB3L2, ASPH, PPIF, RPL36, PLEKHA8, ZSWIM7, HHIPL1, IQGAP2, PTGES2

Column: pone.0131459.s014.xlsx-Sheet1-Unnamed_1
Caption: regulators likely responsible for the transcriptional changes detected in pathways enriched for DE genes (**S14 Table**)  Differentially expressed genes located within genomic regions previously shown by GWAS to harbor QTL associated with susceptibility to BRDC.(XLSX)  Click here for additional data file
Genes (121): APC, SRP19, IL6ST, PLEKHA4, ISM1, SMTN, RPRD1B, BPI, THY1, C2CD2L, FTL, RNF43, SOCS2, NDUFS5, TSPAN14, DPYD, RYR3, INPP4B, CTHRC1, SELENOM, GPX8, LBP, DHDH, PHF20L1, PANK3, DNAJC3, ARHGAP17, TGM3, MRPL33, LPCAT4, PAX9, RAD51C, EMP3, SMARCA5, EHD2, ELF3, NANS, CORO2A, PRKAR2B, SUPT4H1, RBBP6, PTPN14, PRKCB, FOSL2, MACF1, KDELR1, PIK3IP1, ASAP1, HSD17B14, NECTIN1, EMC4, EFR3A, ANXA3, CEP57, RASIP1, PABPC4, ANKRD55, BLCAP, A1BG, REEP5, KCNS3, GLUL, WSCD1, ZNF606, CA11, NAMPT, RND3, C1QBP, FADD, ELOB, MCAM, PPP1R15A, DPAGT1, MPO, TGM2, ATXN7L1, EPB41L4A, CENPF, TMEM71, DBP, NOP53, GEN1, EDNRA, GRWD1, DST, CBL, ZIK1, VSTM2L, NLRX1, C1QTNF5, DERL2, TDRD7, SIRPB1, DRG1, TNRC6A, CHMP2A, BAX, SLC12A6, RBKS, NDUFA10, MRPL42, SIRPA, CTTN, DHX33, UBE2M, OAF, NOP10, SMYD2, TSTD2, NUCB1, HMBS, CDK8, SNRPB, JRKL, ZNF135, BEND6, RHBDL2, COL21A1, SLIT3, ZNF451, HEYL

Column: pone.0131459.s011.xlsx-DE_genes-gene_id
Caption: The DAVID and IPA results for the M. bovis (S10 Table) and P. multocida (**S11 Table**)  List of differentially expressed genes found for the P. multocida vs control comparison and enriched GO terms from the DAVID analyses.Tabs are identified according to the type of DAVID analysis performed.(XLSX)  Click here for additional data file
Genes (979): GATM, TULP3, ATP5F1D, HS1BP3, RCAN3, TNIK, P4HA2, HMGCS1, VOPP1, FCGRT, TRARG1, OLFML3, LRRC58, DCN, DLL4, EGFL7, COL21A1, KLHL6, SLC6A7, ITIH5, PERP, ELK4, COL18A1, ANXA2, LGMN, MANF, MZB1, RINL, BCL2, COL4A2, CYP27A1, SLC7A8, SLC7A6, MRO, STAC2, MAP1LC3A, ACTG2, CD69, RHBDL1, VWF, BCL2L15, DAB2, COL3A1, HEPH, CLDN5, TIMP2, PODN, RNASE6, YTHDC2, ZNF292, CYP1B1, COL6A2, JAM3, JUP, DNAJB1, PLIN4, TBX21, CBL, NDRG2, ITGA7, COL6A3, TGFBI, ZBTB6, CCR10, ENHO, PHGDH, SELENOP, TMEM86A, MPO, NRP1, TPM2, ATXN7, BLTP3A, FGFRL1, SERPINH1, ADGRL4, SMAD1, SFMBT2, PLOD1, GABRD, KRAS, KLHL28, ZBTB44, C3, CD34, L3MBTL1, SMG1, RGMB, ABCC3, COL1A1, NIN, SLC25A1, LTF, REEP5, TCF20, SEMA3C, TREM2, AFF2, ELANE, SGK2, VCAM1, SDC4, PAPPA, CLEC4G, MLLT6, UVSSA, ARHGEF10, KEL, MFAP5, SOX13, MEOX2, CLEC5A, SCARA5, TSPAN13, TGFBR3, TPST2, PTGDS, UHMK1, GPD1, RGS18, PLP2, SCPEP1, PLCXD2, CCL16, MMP2, ANKRD44, LYVE1, SYCP2, ZAR1L, CHPF, RSAD2, CSF1R, CD109, ABHD11, GPR107, ARID3A, SIX1, PALM, STK17B, APAF1, PDS5A, SELENON, GPR174, CYYR1, GNLY, KLK7, TACC2, CTHRC1, TNS3, FUT7, BCL11B, BSG, FTL, ECSCR, SLCO4A1, RFLNB, CTSB, HRH1, PTN, COLEC12, RAB8B, RASIP1, RGS9, CXCL10, SYT4, GPAM, DHDH, STAG3, USP37, CHI3L1, ACP5, ADAMTS1, AQP1, GLT8D2, PIKFYVE, IKZF3, WIPI1, FAM76B, PEPD, SMOC1, SKIL, PGLYRP1, JMJD1C, AGMO, GMPPB, AQP3, CFP, PIK3C2A, TINAGL1, S1PR2, TKT, LYZ, TM4SF20, ZKSCAN1, RBPMS2, PCSK6, TIE1, APP, PAG1, DDAH1, ACKR1, PLD3, FABP7, CRIP2, IGFBP4, HSPB1, ASPHD2, SULT1A1, ACE2, PDGFC, AQP7, ZNF423, RFX7, LMOD1, LBP, SLCO2A1, PPIC, EPS8, FCAMR, PRRC2B, PLVAP, ATP11C, CAV1, LYPD1, SPIRE2, PYCR1, HTRA3, TXNIP, S100A1, SEC61A1, FKBP4, TNXB, FBLN2, ZNF24, C1S, CMBL, PURB, LAMC1, VIPR2, ACOX2, AKT3, MAGIX, XIAP, MDK, HOOK1, ACO1, PLS3, MUSTN1, ZBTB11, KRTCAP2, CDH13, ELL2, ELOVL6, CHP2, FASN, SQLE, LOXL2, CTSV, USP45, FKBP9, APOD, VLDLR, FABP4, GBP4, CXCL9, CLSTN3, PPP1R12A, PDGFRA, FAM107A, CFD, CCL14, LY6D, MRC2, BMX, NBL1, TUT7, RGS13, OSMR, TNFRSF17, MECOM, DDOST, VWA1, ADIPOQ, DPEP2, DNAJB9, RIPOR3, SEC24D, NFATC2, CBFA2T3, TGM3, NCOA3, CRISPLD2, RIGI, OIT3, SLC6A15, IGFBP6, LMBRD2, BDP1, GALNT16, MMRN2, TMEM141, GADD45A, SNCA, CYGB, AMPD3, IGFBP7, C1QC, DCK, SPARCL1, AANAT, NEDD9, MEGF6, GGH, A2M, PRNP, PDE3B, USP49, HERC6, MYBL1, THRSP, PDK1, DUOXA2, CCDC3, LCOR, PMP22, GP2, MTUS1, HCRTR1, FOLR2, SEMA6B, ANXA4, SELENOM, ERAP2, SDC2, LIPE, TMEM17, EMILIN2, XRN1, CCL11, GNG11, RGS2, AFF4, STAT1, IGF2, CYB5R3, PNP, STK4, MMP23B, CAVIN1, WDFY3, SEMA3B, CAPN2, TET3, AKAP11, C4BPA, UBASH3A, PRDM1, EGR3, NID1, GSTM1, P2RX5, RPN1, CNOT6L, AEBP1, C1R, MRM2, MAN1C1, GZMA, FAM167B, RIPOR2, FAM13C, C1QB, KDELR1, SCAF11, TSPO, TPSAB1, ERP27, FCRL3, TRAT1, NPR1, RABAC1, RASA2, DERL3, PDK4, APOA1, PTGIS, PKHD1L1, PHC3, SATB1, POSTN, CC2D2A, ACSM1, TXNDC5, PROCR, FAH, SULT1C4, PLXND1, PI3, IFI44, LAMB1, EMILIN1, SLC17A9, RC3H2, PLAC9, PAM, PRICKLE2, S100A8, ATRX, FBLN5, CA4, TSC1, TMC4, BLVRB, APOLD1, LSS, SIGLEC12, ADGRE1, SPON1, SLK, DDO, FLNC, CTTN, PAMR1, AMER1, KDM5A, BTNL9, CD177, IMPG2, MFAP4, CLDN3, GRN, PDIA6, HMOX1, CTSK, QPRT, PTPRM, FHL1, RCN1, PDIA5, PAX5, STRA6, ELAPOR2, SEC11C, HLA-DQA1, RASL12, RBP4, CD36, RBM15, CD5L, PPFIA4, PLEKHG5, MX1, PEAR1, KIF5B, GRAP2, F2R, DLG5, USF3, IGFBP3, DEPDC1, NMNAT2, SFRP4, VKORC1, NUFIP2, ITGBL1, SLC49A3, RETN, MX2, MAL2, VCAN, CYP1A1, SIGLEC1, NLRC3, AKAP12, S100A4, GPT2, IPMK, C1QTNF9, PHIP, VSTM2L, TMEM150B, CARD10, ZBTB10, ERO1B, TIMP3, ADGRF5, HSPA6, PRSS23, SEMA3G, HEBP1, SNX24, SAMD9, ZBTB43, MADCAM1, PRELP, JUN, CPT1C, HIPK1, UAP1L1, MXRA5, ZNF518A, SFRP2, ATOX1, LUM, GZMH, CLEC3B, SLF2, PROS1, FMOD, ANGPTL2, BACH2, COL5A2, DENND4A, G0S2, IFI6, CPA5, DES, DNAJB11, PECAM1, MUC13, RASGRP4, DMPK, JAG2, CERCAM, TIMP1, S100A16, LEF1, TPPP3, FAM199X, PID1, YOD1, ZNF507, DPT, GLIPR2, ATP10D, C7, SPATA13, CRYL1, JCHAIN, HYOU1, IFIT3, FBN1, EXOC3L1, CRELD2, PLEKHH3, LRP1, TRAK2, AK1, ITK, ARSG, AP2S1, GLYAT, KLHL13, CCDC85A, TFPI, PRDX4, LRATD1, NIBAN2, SMTN, MTF2, SLC11A1, CGAS, N4BP2, DUSP1, CDH10, CKAP4, PANX1, RCN3, ZKSCAN8, ZNF609, SNAI2, ST3GAL5, PRKACB, MYL9, CASQ1, CD226, VNN1, ADGRL1, TNFAIP6, MALL, SEL1L3, PON3, ERG, MYOC, ADAM15, FN1, ISG15, ADD3, C2CD4B, ATP2C2, ADA, GPX4, PLAT, ENTPD8, TAGLN, SLIT3, ACTA2, PTGS1, SIDT1, LAMA3, G2E3, KANK3, TGFBR1, COL1A2, GPX3, FAM20A, PARM1, FANCB, CTDSPL2, CDH5, MAP3K2, TUBB2A, GBP5, ZNFX1, ITGB5, USHBP1, ADM, MXRA8, PTGR1, BBX, SSR3, VAT1, CLEC11A, BLTP3B, DGKE, TMEFF2, FERMT2, S100A12, WIPF3, FNDC1, SERPINF1, BMP1, LEP, COL4A6, SEMA3F, OSBPL5, CRTAP, CTSL, COL8A1, HSF4, SESN3, IFIT1, ROBO4, CDKN1C, NIPAL2, SPCS3, ARMCX1, ADAMTS4, TGM2, GPR160, HEYL, FAM171A1, LTB4R, GIMAP8, KDR, CPXM1, CCR5, ZNF521, ACKR5, RAMP2, TLR3, MOB1A, EMCN, CTSZ, UBR2, ELN, PIK3R1, NHERF2, ALDH1A1, AOC3, MAPK12, TCN2, CD68, STEAP2, ACSS2, EOMES, IL7R, NFAT5, OAS1, SCGB3A2, ENTPD2, CLEC14A, PGM5, FSTL1, C1QA, GSN, DYRK3, MEI1, HP, PLIN1, MASP1, SLC7A7, LBR, IKZF2, MED1, KMT2A, P4HB, ZNF217, CD163, CTNND1, ISLR, CAVIN3, GRB10, DLK1, OSR1, FCRL6, ZBTB32, TM4SF1, ACSS3, SOCS1, CD209, CD99, HTRA1, ME1, TMX3, BFAR, CCDC80, SLAMF7, TNFSF10, FGD5, EHD2, ARHGEF25, SLC2A4, REST, KDM7A, ZBP1, TIMP4, CCP110, GPX7, ADRB2, CCNT1, ANKH, PCDHGC3, VIM, RGS5, PHF6, IFNGR1, TNKS2, PLAC8, ITGA4, CFH, DSTN, RFX5, GALNT18, BRWD1, CD84, MMP19, INO80D, PRSS35, ECHDC2, ADIG, ATP4B, CGGBP1, ABHD17C, PI16, STAT4, SMPDL3A, XBP1, CHGA, C1QTNF1, TRIM33, BCAM, SPARC, MMP13, COL4A1, THOC2, MMP14, PRDM2, CYB5A, CAPG, ZMYM2, RAB11FIP2, GHR, TBL1XR1, RASA4, F2, EPDR1, NPL, OLFML1, MMP3, HSD17B14, CCL26, PKDCC, SSH2, GATAD2B, HYAL2, IFIT2, CH25H, CXCL12, CIDEC, TECTB, ZKSCAN4, GAS6, VSIG4, ZMAT3, NIPAL1, P2RX7, RTP4, TBXAS1, ULBP3, LAMB2, ARSK, HSPG2, SPON2, HLX, FIS1, MSR1, FCER1A, FYB1, ETS1, NAPRT, OCLN, BAG2, DPP8, SLC38A11, PPP1R12B, B3GALNT1, LAMA2, C1QTNF5, PNPLA2, NME4, MBNL1, COL16A1, TMEM44, XYLT1, SP4, TSPAN7, FNDC3B, DMBT1, TNS2, ARGLU1, PLXDC1, SUSD2, HLTF, GPX1, SH3D19, RAPGEF5, ETNK1, CCL17, TNFSF8, CACNG4, CTXN3, S100A9, COL15A1, PALLD, COLGALT1, LNPEP, RHOB, HSP90B1, CPA3, TF, SMAD3, MCRIP2, MARCO, GLB1, RAB3IL1, APBB1, STOM, KLHDC8A, IGSF10, PCDH1, APLNR, INPP4B, ASXL2, RIN1, PTPRQ, HMGCR, AXIN2, CD14, FBP1, ITGA11, BRWD3, ETV3, APLP2, LRRK2, CEMIP, PANK3, DYRK2, STAB2, MMP9, RPS23, COL5A3, NAAA, KLF4, PLOD3, COL6A1, HSPA1A, RASGRP1, CHML, ITPKB, RBM33, PHLDB2, BGN, EFEMP1, GPNMB, ANKRD6, GPC2, IKZF1, SMC1A, PCDHA13, RARRES2, F13A1, NID2, TFPI2, EPM2AIP1, MOCS1, DGAT2, SIL1, PDE1A, PCOLCE2, AGPAT2, FBLN1, NDC1, OLFML2B, MMP15, RRM2B, SORBS3, MYO7A, ADAMTS2, FCN2, P3H2, GTF3C4, THEMIS, EMP1, DOCK6, SLC40A1, PDGFRB, SDC1, CBLN3, LTC4S, LAMA5, LGALS1, FGL2, MGP, KCNA3, LMCD1, RAPGEF6, SCARF1, OLFM4, CLEC1A, PCK2, CAPN5, ESAM, ALOX5, SLC29A1, CD6, LMNA, PRTN3, REL, EFCC1, ATP1A2, PARVB, ACVRL1, STAB1, SEPSECS, SRPX, SLC30A1, GPC3, FKBP2, C1QTNF7, FICD, PVALB, PCK1, AICDA, GEM, FGL1, KCTD11, WFDC1, SPATA20, FBLIM1, PPARG, PDIA4, SHPRH, SLC35B1, LAPTM4B, GPIHBP1, PDLIM1, CD151, CNN1

Column: pone.0131459.s010.xlsx-DE_genes-gene_id
Caption: The DAVID and IPA results for the M. bovis (**S10 Table**)  List of differentially expressed genes found for the M. bovis vs control comparison and enriched GO terms from the DAVID analyses.Tabs are identified according to the type of DAVID analysis performed.(XLSX)  Click here for additional data file
Genes (248): CD177, KLRK1, VLDLR, LAG3, GGT1, ASB9, ABTB1, UROS, MMP3, SLC11A1, CCL5, ST6GALNAC6, IFIT3, GPBAR1, PVR, KCNT1, CXCL10, PTGR1, HTRA1, BMPR1B, GP2, AOX1, PLA2G5, CPT1C, COL5A2, TSPAN1, GBP5, BPIFA1, EGR3, VCAM1, MT2A, CD7, COL3A1, GZMH, PLOD2, AQP1, F13A1, AKR1B1, MXRA5, CCL17, POSTN, STAC, COL1A1, UBALD2, CFH, IL7R, PLAC8, JAM3, SAMD3, FNDC3B, LAMC1, SCGB3A2, SNCA, PLIN4, CXCL12, ADA, ABCG1, PROC, C1QTNF3, INPP4B, ASIP, RASAL1, TSC22D3, CD69, CD8A, CHST1, CD244, TMEM176A, TIE1, HMCN2, MZB1, GPT2, LOXL2, WIF1, CTSW, SCML4, PIGR, DLL4, TENT5C, SDC1, LUM, ELL2, VWF, GZMA, FBLN1, SFRP2, SCN4B, TBXAS1, MUC1, COL21A1, RCN3, PECAM1, HSPG2, PLXNA1, HERC6, SFRP4, LYPD1, GZMM, SOCS1, CTHRC1, VDR, STAB2, FOXP3, CCDC80, RGS11, IRF7, DST, EMILIN1, BPIFB1, CXCL9, MFGE8, CXCL6, CTSL, IFI6, LRRC71, PI3, DPT, AOC3, A2M, TM4SF20, HSPA6, ARMC12, FBN1, IFIT1, RAPGEF5, MGAM, C2CD4B, ACO1, COL1A2, MVP, ANXA4, MARCO, AP3B2, CEMIP, KIR2DS1, P2RX7, PODN, PARVB, SLC6A15, FMOD, MMP2, STAG3, CEMIP2, MOK, COL4A2, COL8A1, PKIB, CLDN11, SDC3, COL6A3, GALNT15, SIRPA, CDH5, ROPN1, MMP14, ELN, IL6, STOM, IL32, PKHD1L1, NPL, CHI3L2, SLC1A4, ACOD1, BGN, RSAD2, CYP24A1, CCL4, TF, NEFL, RIN1, CTSC, RNF213, GPR37, ITGBL1, VCAN, EOMES, TDRD9, PRDX4, LRG1, ABCA1, PROM1, MUC13, SLC6A7, IDO1, ACTG2, ABCC9, EIF5B, DCN, PGLYRP1, ITGA11, LRP1, CDH10, CAPG, PLA2R1, TBX21, PERP, CCL24, SLPI, IL17RE, GOT1L1, FN1, ULBP3, PCDH1, BCL3, MSLN, CCL8, ZBP1, S100A2, CORO1B, TAFA4, TMEM37, BEX3, COL16A1, SYNM, LRATD1, MEGF6, SPARC, FCRL6, PRSS35, SLCO2A1, SERPINF1, PDCD1, MEST, MMP9, NMNAT2, TFF3, DGAT2, ISG15, S100A9, PAMR1, ELFN2, TRAT1, FKBP5, MT1A, COL4A1, MMP13, CCL1, CD209, AICDA, CTXN3, TGM3, IFI44, DDIT4, PI16, PROS1, OAS1, S100A8
